Paper: PMC7310568
Source: Rummagene, which extracts columns of genes from supplementary tables. Genes are given as human symbols even where the study used another organism, and not in the table's order.

Column: v1.xml-Table_4-Gene
Genes (11): CD86 TLR9 CD19 SMC3 PIK3CD IFT140 NFKB2 ICOS IRF2BP2 NFKB1 CTLA4
